Paper: PMC12374474
Source: Rummagene, which extracts columns of genes from supplementary tables. Genes are given as human symbols even where the study used another organism, and not in the table's order.

Column: 12014_2025_Article_9551.nxml-Table_2-Diurnally-Regulated_Protein_s
Genes (22): MB PROC FGA CST3 PTGDS F9 GAPDH CKM TFRC F11 F5 NCAM1 AMY2A ALB TKT LDHA C3 HLA-B SERPINC1 IGF1 B2M PF4
